Paper: PMC7131892 (part 213 of 222)
Gene lists read by software from the paper's tables and supplementary files (Rummagene). Names were converted to human gene symbols, whatever the organism studied; row order is not kept.

Column: NIHMS1554664-supplement-Sup_DataSet_6.xlsx-GO_Astro_MS-Unnamed_39
Genes (144): A2M, AAMP, ABAT, ABHD17A, ACADVL, ACKR3, ADCY5, AGT, AKR1C1, ALDH3B2, ANGPT2, APBB1, ARAP3, ARK2C, ATF6, ATG101, ATP4A, BRAF, CACNG8, CALCA, CAMK2G, CASP9, CBX5, CCL1, CCL2, CCL7, CCND2, CDC42, CDK1, CDK5, CFAP36, CGAS, CHFR, CHMP2A, CNGA1, COL1A1, CSF1, CTHRC1, CYB5R3, DAZL, DBI, DLX5, DNAH6, DNAJC5, DYNLT4, EFNA1, EMILIN1, ENPP7, EPS15, ESRRG, EZR, FN1, FSHB, GADD45A, GDF5, GJA1, GLI3, GNB1L, GPX3, GRHL2, GTF2E1, HDAC2, HIP1R, HRG, HTR2A, ICOS, IRF1, ITGA11, ITGB3, ITPKA, KIF22, KIR2DL3, KLHL12, LAMP1, LCN12, LEF1, LRP6, MAEL, MAP3K5, MARCHF1, MAST2, MKKS, NAA60, NBR1, NCKAP1L, NECTIN2, NEDD4, NFATC1, NOS3, NTN4, OR5M8, PI3, PITX2, PODXL, POLD1, PPIA, PPP1R9B, PRKAR1A, PTPA, PYCARD, QARS1, RAD21, RAD51C, RAMP1, RELA, RFFL, RNF168, RPRD2, SAR1A, SEL1L, SEPTIN9, SIX4, SLC34A1, SLC39A13, SNX5, SNX6, SOCS4, SPATA22, SPO11, SRI, SUPT5H, TCF7, TDG, TLR9, TMEM177, TMEM59, TNFSF14, TOMM20L, TRNT1, TRPC1, TSPAN15, VAMP4, VASH1, VILL, WDR12, WDR35, WNT3, XRCC2, YWHAZ, ZFPM1, ZFYVE26, ZFYVE28, ZMAT2, ZW10

Column: NIHMS1554664-supplement-Sup_DataSet_6.xlsx-GO_Astro_MS-Unnamed_40
Genes (138): ABCB11, ACADVL, ACKR3, ADAR, ADH1A, AIPL1, APOE, ATG4C, BAIAP2, BBOF1, BCL6, BHLHE40, BIRC5, BRD7, C8G, CACNG2, CACNG4, CASP3, CBR4, CCL8, CCR7, CDC34, CDIP1, CDK10, CEACAM1, CENPK, CENPM, CHFR, CLEC4G, COG6, COL1A1, CYP1A1, CYP2S1, DALRD3, DDI2, DDX21, DIAPH3, DMRTC2, DNAJC9, DNLZ, DPYSL3, DSC2, DSP, DUSP15, EGR2, ELOVL4, EPPIN-WFDC6, FAM20A, FBN2, FRS2, GCNT2, GP1BA, GPHRA, GPX1, GTF2H5, HES5, HGS, HOXB6, HPN, ICE1, IFNAR2, IL1B, IQSEC3, IRF3, ITGB4, KCNN4, KIF17, KIF5A, LCP1, LIPF, LUC7L2, MAPK1, MARCHF1, MEF2C, MIEF1, MMS19, MSH4, MTOR, MYOCD, NCK2, NDEL1, NLGN1, NME8, NOB1, NR2F2, NRP1, NSF, NTHL1, OR8D4, PARK7, PGM5, PLA2G3, PLAGL1, PPARG, PPP4R4, PRG3, PTPN1, PTPN22, RAB32, RAD54B, RARA, RECQL5, REST, RIF1, ROBO2, RORB, RPL31, SALL1, SEC23B, SELENOM, SEMA3C, SEMA7A, SHH, SLC22A5, SLC25A4, SLC31A1, SLPI, SMO, SNX5, SPART, ST6GALNAC6, TBC1D5, TECTA, TFEC, TMC1, TMED10, TMEM67, TNFRSF10A, TNFSF8, TRAF2, TRAF3, TRIB2, TRPM8, TTYH1, WIPI1, YOD1, YWHAE, ZPBP2

Column: NIHMS1554664-supplement-Sup_DataSet_6.xlsx-GO_Astro_MS-Unnamed_41
Genes (137): ACTN1, ADAM19, ADRA1A, AKAP5, AKR1C3, AP3B1, APH1A, ASH1L, ATG4D, ATP11B, ATP1A3, BECN1, BLOC1S3, BMERB1, BPIFA1, CASP9, CBL, CCL1, CCL20, CCT6B, CD19, CD1D, CDC14B, CDC6, CDHR2, CDKN1B, CELSR1, CENPF, CLDN6, CPEB4, CSNK2A2, CYP1A2, CYP4F11, DAB2IP, DBH, DHRS9, DLG1, DNAAF11, DNM1L, DNMT3L, DSC3, DUSP7, EBF2, ELP4, ERMN, FARSA, FFAR4, FLCN, FOXO3, FXYD2, GRIK5, HBB, HOXA5, IFNGR2, IFT140, IFT81, INTS1, IQGAP1, IRAK4, ITGAX, KAT2A, KIF16B, KLF2, LAG3, LARGE1, LRP4, LSM11, MAP3K5, MICALL1, MLANA, MRPS34, NCOA1, NDE1, NEU3, NFE2, NGF, NKX2-1, NLGN2, NTRK1, OAT, OLIG2, OR8H1, OXA1L, PAM, PATZ1, PEX26, PIN1, PIP5KL1, PKD2, PKIA, PLCB1, PLCB3, PPIL2, PPP1R3C, PPP3CB, PPP6R3, PRNP, PTGES3, RAB10, RAB31, RAB7A, RANBP1, RBPJ, REC8, REST, RHOQ, RNF145, SAMD8, SAMM50, SEMG2, SEPTIN2, SFRP2, SHANK3, SHC2, SLC30A1, SLC32A1, SMAD3, SPIDR, STARD13, SYCE3, SYT17, TAF6L, TGFB1, TGFB1I1, TP53, TRIB2, TRPC1, TSHR, UBE2D1, UBE2F, WBP2, WFIKKN1, WNT5A, XBP1, ZBTB14, ZGPAT, ZNF593

Column: NIHMS1554664-supplement-Sup_DataSet_6.xlsx-GO_Astro_MS-Unnamed_42
Genes (132): ACAT1, ACTN2, ADH7, AFTPH, AGBL5, ANGPT4, AP3B2, AP4B1, APCS, ARL1, ASB2, ATG14, ATOX1, ATP2B4, AXL, B3GALT2, B4GALT2, B9D2, BMPR2, CACNA1B, CASP3, CD163, CD1A, CD59, CDC23, CDH2, CDIP1, CEACAM5, CENPS-CORT, CHD4, CHFR, CPN2, CR2, CRKL, CXCR5, CYB5R4, CYP27C1, CYP4F22, DBN1, DCTN2, DLG1, DNMT3B, DSC1, DTX1, ELOVL3, EYA4, FGF6, FOXF2, FTO, FZD4, GABRB3, GBX2, GNPNAT1, GPATCH3, GSTO1, HAP1, HCN4, HJURP, HP, HYAL1, IKBIP, KCNN1, KCNT1, KIF3A, KIF9, KRT5, LIMS2, MADD, MAEL, MCU, MEOX2, MYF5, NGF, NRDC, NUP62, ODAD3, OR8K5, PAM16, PDE3B, PDPK1, PHACTR1, PHAX, PICK1, PIGC, PIK3R1, PLA2G4D, PLCD1, PPP1R12C, PREX1, PRKACA, PTGS2, RAB11A, RASSF2, RGS1, RPRD2, RSAD2, SEMG1, SHROOM3, SIVA1, SLAMF1, SLC12A1, SLC12A5, SLC3A2, SLC8A3, SLU7, SRC, SSTR4, TARS3, TBC1D19, TCTN2, TFAP2C, TGFBRAP1, TGM2, TIAM1, TICAM1, TLN1, TMEM150A, TMEM258, TOP1, TP63, TRIP12, TSG101, TWIST1, TWSG1, TXNDC17, UTP23, VAV1, VAV3, WDR35, WDTC1, WNT10A, ZMIZ1

Column: NIHMS1554664-supplement-Sup_DataSet_6.xlsx-GO_Astro_MS-Unnamed_43
Genes (122): ABHD17C, ADAM15, ADH1B, AKR1C1, AKR1C2, ARFGEF2, ARID5B, ATP2C2, ATP4A, ATP8A1, B4GALNT1, B4GALT6, BBS2, CACNA1H, CALR, CCNB1IP1, CCT7, CD46, CDK2, CDKN1B, CEMIP, CENPT, CHRNA7, CHRNB2, CIRSR, CLTA, COPA, CTDSP2, CTNNB1, CTTN, CXCL6, DLG1, DMC1, DNAH7, DYNC1I1, DYNLT2B, EDAR, EDN1, EMC6, ESR1, F2, FAM161A, FBP1, FBXL18, FBXW11, FGF1, FGF23, FOXP1, GDPD1, GLI3, GTF2F1, HILPDA, HORMAD1, IARS1, ICAM1, IFNB1, IL6, IL6R, INTS8, IQGAP2, IRF5, ITGB3, ITPR1, KAT2A, KDM2B, KIF16B, KRT6A, LLGL2, ME1, MGLL, MGMT, MICAL1, MYO7A, NACC2, NLRP11, NUTF2, OR8H3, PAX2, PCDH8, PDCD11, PEX2, PHACTR2, PIK3CD, PIK3R2, PINK1, PKD2L1, PLD1, PLVAP, POFUT1, PRDM16, PRPF18, PTEN, PVR, PXDN, RASAL1, RBPJ, REXO2, RGS14, ROCK2, SCAMP1, SEC24B, SFRP1, SLC30A10, SLC35B1, SLC39A8, SLC52A2, SOBP, SOX9, SPG21, SPTBN4, SREBF1, SRPK1, SUB1, TANC1, TBX3, TJP1, TMED7, TNRC6C, TSHB, VTI1B, WNT5A, ZEB2

Column: NIHMS1554664-supplement-Sup_DataSet_6.xlsx-GO_Astro_MS-Unnamed_44
Genes (121): AAK1, ABCA7, ACTR2, ADH5, AHI1, ANKRD23, ARHGDIB, ATG4D, ATP2A2, ATXN1, B4GALT4, BCL2L1, BIRC5, BMP2, C1S, CACNA2D4, CAMSAP3, CBS, CCDC91, CCNC, CCR5, CD209, CD28, CHCHD6, CIITA, CKAP4, CKAP5, CLASP1, CLIC5, CLTA, CTCF, CX3CR1, CYB5B, DAAM2, DEFB126, DERL2, DLG1, DNAJB2, DNAL1, DOCK1, EEF1D, F3, FANCD2, FCER1G, FECH, FERMT2, FZD2, GPR18, GSX1, GTF2A1, HACD3, HES1, HP1BP3, HPN, IFNA21, IGF2R, IL6ST, IQCB1, ITCH, ITFG2, KCNA1, KDM8, KLHL22, LALBA, LAMP1, LDLRAD3, LEF1, LGMN, LHCGR, LHX2, MAG, MARK2, MARS2, MCCC1, MCOLN1, MDM2, MKKS, MMP20, MTA2, NCALD, NMT1, NOTO, OGG1, OR8H2, OVGP1, PAWR, PCDH10, PCYT1A, PI4KA, PIGT, PLCL2, PPP1R16B, PPP2R5D, PRICKLE1, PTK2B, RAB39A, RAC1, REPS1, RIMS1, RNF166, RNF24, RPS27A, RPS3, RTN4, SEC31A, SLC39A10, SLC39A5, SNAI1, SNRPD1, SRC, SRFBP1, TBX5, TGFB1, TH, TRAF3, UGGT1, WAC, WNT5A, YWHAG, YY1, ZW10

Column: NIHMS1554664-supplement-Sup_DataSet_6.xlsx-GO_Astro_MS-Unnamed_45
Genes (117): ABI1, ACVR2B, ADRA1A, AKR1B10, ALG10, AMIGO2, ARG2, ATAD5, ATP1A1, ATP6V1B1, BACE2, BCAS3, BCL2L11, BDH2, BMF, BPIFB1, BRSK2, C10orf90, CACNA1C, CAV1, CCL24, CCNB1IP1, CD2BP2, CDKN1A, CHRNA3, CIDEB, CIT, CLASP1, CMTM6, COPB1, CYP2R1, CYP3A4, DCTN5, DDX20, DLL1, DNAJC10, DOCK7, DPM2, ENO1, ENPP6, EXOC1, FBXW5, FDXACB1, FGD2, FGF12, FGFR1, FOXB1, FUT3, FZD2, GATA3, IFNG, IL17RC, IL2RA, KAT5, KAT8, LCK, LDLR, LEF1, MACROH2A1, MACROH2A2, MIS18BP1, MYO15A, MYOM3, NPM1, OPTN, OR5AS1, P2RY12, PDGFRB, PKIA, POLE4, PROS1, PSAP, PSD4, PTPRN2, PTPRS, RNF125, RRP1B, RTRAF, SCRIB, SEC24B, SEPTIN7, SETDB2, SIRT2, SLA2, SLC12A7, SLC17A7, SLC25A44, SLC35B3, SLC39A6, SLC46A1, SMAD7, SNAPC4, SSTR1, STK11, STYXL1, TAF10, TANK, TBC1D14, TBC1D30, TBX21, TEX12, TFAP4, THY1, TMED2, TNFRSF4, TNFSF4, TOP3B, TP53INP2, TRIM21, TSG101, TTBK2, UBC, UNC119B, VMA22, XCL2, ZC3HAV1, ZFHX3

Column: NIHMS1554664-supplement-Sup_DataSet_6.xlsx-GO_Astro_MS-Unnamed_46
Genes (119): ABL2, ACACB, ADAM17, ADH4, ADH5, ALKBH4, AP2A2, ARL13B, ARPP19, BCL10, CATSPER3, CCAR2, CCNF, CCR1, CCR7, CD27, CD36, CD55, CD83, CDH24, CETN1, CHMP4B, CHPF, CLTC, CNGA4, COL25A1, COX18, CYP4Z1, DAB2IP, DCLRE1B, DDX4, DMC1, DNAI1, EBF3, EMC3, EPB41L5, ESR2, EXOC8, FCER1G, FLT1, GAA, GCK, GCNT3, GDAP1, GNAI2, GSAP, HACD3, HAP1, HCRTR1, HIRA, HYAL1, IFNE, IFNK, IFT172, IRF8, IRS2, ITGA8, KAT2B, KCNIP3, KCNN2, KCNQ4, KDELR1, KEAP1, KLF4, KLHL20, KLHL42, LILRB2, LRRC15, MAP1S, MCF2L, ME2, MEGF8, MFSD2A, MTMR2, MYH7, NET1, NRCAM, NUP37, OIP5, OR5P3, PABPC1L, PFN1, PIDD1, PIP4P2, PMS1, POLG2, POLR2G, POLR3F, POU4F3, PPIH, PPM1B, PYGM, RAB38, RAB4A, RAB7A, RIC8B, RIMS2, RRP1, SCCPDH, SERPINC1, SERPINE1, SHANK3, SIRT6, SLC24A4, SLC45A2, SOX4, SPP1, STUB1, STXBP2, TIAM2, TMEM65, TRPM2, TSPAN15, TUBG1, UBQLN1, UGGT1, USF1, USH1G, ZNF143

Column: NIHMS1554664-supplement-Sup_DataSet_6.xlsx-GO_Astro_MS-Unnamed_47
Genes (117): AARSD1, ABI2, ACTB, AKR1C4, APC2, ARFGEF2, ARRB2, ASNS, ATP6V0A2, AURKA, B3GALT1, BFAR, BNIP3L, BTBD9, C1QBP, C1QL1, C5AR1, CAMTA2, CARD14, CCNB1IP1, CD109, CDH11, CLN3, CNR1, CNTNAP2, COX11, CPT1C, CRTAM, CST3, CTNNB1, CYP4X1, DHX29, DNAJB5, DNAJC10, DPP4, DUSP2, DYNC2LI1, DYNLL2, EEF1E1, EGFR, ESR1, EZR, FBLN1, FGF4, FMN2, FOXF1, GGA1, H3-3B, IFNA2, IL18, IL1RN, IL22RA2, INSIG2, ITGA8, ITK, KCNJ13, KLC2, KMT2A, LIG4, LMO4, LRRC51, MAG, MASP1, MCOLN2, MRPL22, MT3, MTTP, MYC, NCBP2, NECAB3, NFIC, NPHP4, NPPB, NSA2, OR5P2, OTUD4, PAK1, PATZ1, PGAM2, PIP5K1C, PLEKHG3, PLIN2, POLR2G, PPM1E, PPP1R7, PPP2CB, PRKAR2A, PRPF8, PSEN1, PTH, PTK2B, PTPN22, RAB3A, RAD51B, RAMP3, RNF31, ROBO1, SAG, SERPINB6, SETD5, SIRT6, SLC2A5, ST8SIA2, STX17, SULF1, SYK, TCFL5, TMED7, TPM3, TRIM58, UGT1A1, USH1G, USP33, YWHAE, ZBTB7B, ZNF385A, ZRANB3

Column: NIHMS1554664-supplement-Sup_DataSet_6.xlsx-GO_Astro_MS-Unnamed_48
Genes (118): AKR1B15, ARHGAP17, ATP1B1, ATP6V0C, ATP8A1, ATR, AURKC, BACH1, BARHL1, BBS7, BCKDHB, BMP3, CACNA2D1, CCL7, CDC25B, CDKN2C, CELSR2, CHST4, CISH, CNOT1, COBL, COPE, CPLANE2, CPN1, CR1, CR1L, CTSH, CYP27C1, DCAF13, DDX23, DHX8, DMPK, DNAH8, DOCK1, DPYSL2, EMILIN1, EMX2, ESPNL, EZR, F2RL3, FAP, FGF3, GABRA5, GAL3ST3, GLIPR2, GNAS, HAVCR2, HLF, HOXB8, HSP90AA1, IFI16, IGSF9B, IL12B, IL18BP, IL31RA, ILK, ITM2B, KCNA1, KDM1B, LAMP3, LPCAT1, LRRTM3, M1AP, MAP1LC3A, MAPK8IP1, MEF2C, MFF, MICALL1, MTCH1, NAALAD2, NABP1, NASP, NCOR2, NDUFAF1, NME2, NPR1, NR1I3, NRXN2, OR5D18, P4HA2, PPP1R1B, PPT1, PROP1, RAB1A, RCAN3, REC8, REXO2, RNF168, RP1L1, RSPO2, RTN2, SEC24D, SEPTIN5, SFRP2, SFTPD, SKI, SLC9A2, SMCR8, SMUG1, SOS1, SOX10, SPAG5, SSU72, TADA3, TAL1, TBX15, TIA1, TIGAR, TMEM115, TPX2, TRAF6, UBE2E2, UBE2K, UBE2W, VAMP5, WDR45B, XCL2, ZEB2

Column: NIHMS1554664-supplement-Sup_DataSet_6.xlsx-GO_Astro_MS-Unnamed_49
Genes (117): ACADVL, ADM, AKR1C1, ALKBH3, ANP32B, AP1S1, AP1S3, ARHGEF16, ARSA, ATG14, ATP11A, BABAM2, BBC3, BMP4, BMS1, CCL2, CCR5, CD27, CDK5R2, CDKN1B, CEP20, CNGA3, CNOT10, CR1, CSNK2A1, DCTN2, DDX6, DEFB114, DLG4, DNM1L, DOCK7, DROSHA, EML2, ERCC4, FBXW10, FGD5, FGFR1, FSHR, GABARAPL1, GALNT1, GATA2, GFRA2, GGA3, GRHL2, HNRNPK, HOOK2, HOXB5, IFNA1, IL10, IL6, IQGAP2, ITCH, ITGAM, ITGB3, JPH3, JUP, KASH5, KCNC4, KDM5B, LAMP1, LHX2, LRP2, LSS, MAGI2, MAN1B1, MCAM, MEF2C, MFN1, MGME1, MYOF, MZF1, NDFIP2, NECTIN4, NOTCH1, NSFL1C, OR9Q1, OXCT1, PCM1, PCSK6, PDZD7, PFDN2, PGAM1, PHOX2B, PID1, PIGK, PIK3C3, POLR2L, PPP1R8, PPP2R1A, PPP2R5C, PREX1, PRMT1, PSENEN, RORC, RRBP1, SART1, SBF2, SFRP1, SRC, ST3GAL3, STK11, STX17, SUN2, TGFBR2, THBD, THBS1, TIGAR, TMEM17, TNFSF11, TOM1L1, TP53TG5, UBR5, UGT1A7, USF1, WFDC2, YWHAB, ZMYND8

Column: NIHMS1554664-supplement-Sup_DataSet_6.xlsx-GO_Astro_MS-Unnamed_50
Genes (114): ADCY3, ADM, AGMO, AKAP9, ALOX15, APBB1IP, ARL6IP5, ARRB2, ATP1A1, BCL2, BCL6, CACNA1D, CACNA1S, CCDC40, CCL8, CCN2, CCR7, CDC14A, CDH18, CEACAM1, CFI, CGB2, CHMP4B, CLU, CRH, CYP2W1, DCUN1D3, DYNLL1, DZIP1, E2F8, EDN1, ETFDH, FAT4, FOXB1, FOXO1, GEMIN4, GHRHR, GP1BA, GSK3B, HADHA, HOXB3, HR, HSPD1, HTRA1, IFNA21, IFNA7, IFT140, IL2RB, IL7R, INHBB, INTS5, ITCH, ITGAV, KCNQ4, KDM4C, KIF2A, KIF3A, KNL1, KTN1, LAMP5, LRRK2, LYN, MAP1LC3B, MAPK3, MKKS, MMP24, MOAP1, MYO3A, NECTIN1, NFATC2, NKX2-6, NKX3-1, NPC1, OR9Q2, PI4KA, PIAS4, PIGM, PKNOX1, PLA2G1B, POLR2L, PPP1R1A, PRDM4, PTK2B, RAF1, RCC2, RNF26, RNF6, SCN4B, SEC13, SEC24C, SET, SH3GL2, SKAP1, SLC12A7, SMARCB1, SOCS2, SPPL2A, SPTA1, ST8SIA3, SYCE2, TAB1, TGFB1, TIAM1, TIGAR, TLR4, TMEM230, TNFRSF14, TP73, TSPYL5, TSR1, TYRP1, WNT11, WNT7B, XRCC3

Column: NIHMS1554664-supplement-Sup_DataSet_6.xlsx-GO_Astro_MS-Unnamed_51
Genes (113): ABCC9, ACAT1, ACTR2, ACVRL1, ADORA1, AEN, AHI1, AKR1C3, ARHGEF11, B4GALT1, BAX, BCL10, BCL2L11, BIRC5, BMP2K, BPGM, BTBD8, C4BPA, CALR, CANX, CBLL1, CCL1, CCNB1, CD40, CD86, CDKN2D, CEACAM1, CENPO, CEP162, CFHR1, CFL2, CHAC1, COQ2, CXCL12, CXCL3, CXCR6, DAAM2, DIMT1, DMP1, DNM3, DNTTIP1, DYNC1H1, ELK3, EPB41L2, FGF23, FMNL2, FOXH1, GALNT2, HOXB1, IFNA14, ITGA8, KCNIP3, KCNK2, KIF1C, LHB, LHFPL5, LSM10, MAPK8IP1, MEIOB, MYO9B, NCF4, NECAP2, NECTIN3, NR6A1, OLIG2, OR5W2, OSBPL6, OTOR, PARP2, PATZ1, PHB1, PHOSPHO1, PKD1L1, PKD2, POFUT3, PREX1, PTPA, PTPRH, PYURF, RAF1, RASIP1, RNF152, RPH3A, RPL24, RPSA, S100A8, SACK1D, SDK1, SEC31A, SENP1, SH3GL1, SH3GL2, SHQ1, SLC39A4, SMAD3, SMC3, SOCS1, SP1, SRC, ST6GALNAC3, TAF7, TET2, TLR2, TNFSF13, TOPORS, TP53INP2, TRIAP1, TRIM14, VAC14, VAV1, VCP, WDR45B, YIPF2

Column: NIHMS1554664-supplement-Sup_DataSet_6.xlsx-GO_Astro_MS-Unnamed_52
Genes (110): ABR, ANP32E, AP1M2, AP2A2, AP3S2, AP4S1, ARHGAP40, ARNT, ATG12, ATP1B3, BCL2L1, BCL2L11, C4BPB, CALM1, CASP3, CBLC, CBX1, CD46, CGB3, CHSY1, CLDND1, COL1A1, CORO6, CPLANE1, CRH, CTCF, CYP2F1, DAB1, DCT, DNMT1, DSTYK, DUSP7, EMC6, ERP29, FAP, FMO4, FOXP1, GALNT13, GM2A, GSK3B, GTF2F2, GTF2H2C, HERC5, HES5, IFNA17, IFT172, INCA1, INPP5B, ITGB1BP1, ITGB8, ITGBL1, KANK2, KCNIP2, KCNJ13, KEAP1, KIF1A, MAEA, MDM2, MICOS10, MON1B, MRPL28, MSX2, NODAL, OR14I1, ORAI2, PAK1, PARP10, PCDH15, PIK3CA, PPP3CB, PPP4R4, PPT1, PRDM9, PSEN1, PSMC5, RAD51B, RALB, REL, RFX4, RIOK3, RIOX2, RPS6KB1, RSL1D1, S100A7, SCRIB, SEC23IP, SERPINH1, SHMT1, SIX1, SLA2, SLC1A3, SLC39A12, SMARCC2, SNRPE, SP2, SUN2, SYK, TBC1D32, TH, TMED2, TNFRSF11A, TOLLIP, TSC1, UBE2R2, USO1, VASN, VAV3, WNT9A, XBP1, XCR1

Column: NIHMS1554664-supplement-Sup_DataSet_6.xlsx-GO_Astro_MS-Unnamed_53
Genes (108): ACER2, ADAM15, ANTXR1, ARHGEF3, ASF1B, AURKA, BAHD1, CACNA2D1, CAMK4, CCR9, CDH8, CDKN2C, CDKN2D, CEACAM1, CENPT, CEP290, CHEK2, CLGN, CNNM4, CNOT6L, CYP2A13, DLL1, DYNC1H1, DYNC2LI1, EMC4, ENPP6, ENSA, FBXO45, FKBP1B, FZD1, GNPNAT1, GOLGA7, GOSR2, GTF2E2, HDAC3, HOXA1, IFNA4, IFNA5, IFNAR1, IL1B, IL3, IL36R, JMJD1C, KCNJ5, KDM2B, LAT, LATS2, LDLRAD4, LDLRAP1, LLGL1, LRP2, MCCC1, NAGA, NDC80, NEFH, NEURL1, NKX3-1, NLRC5, NOAZFP, NOTCH1, NOTCH2, NR2E1, NTSR1, OR5K4, P2RX5, PBX3, PF4V1, PFN2, PIK3R1, POLN, POMGNT2, PPARG, PPP2R3C, PRDX6, PRMT5, PRPF39, PSEN1, PTPN1, PTPN22, PTPRC, PTTG1, RAB5A, RAD9A, RAP2B, RBL2, RNF2, RUNX2, SEC24B, SFRP2, SIRT4, SLC9A2, SNX9, SP1, SPG21, TBC1D20, TCEA1, TFDP1, TMC1, TMEM135, TNS1, TOMM20, UBE2E2, UNC13A, UNC13B, VAT1, WNT3, ZNF622, ZP2

Column: NIHMS1554664-supplement-Sup_DataSet_6.xlsx-GO_Astro_MS-Unnamed_54
Genes (109): ACVR2A, ADAM12, AREG, ATG3, ATP8B1, BBS7, BRCA2, C3, CALCA, CALM2, CAST, CAV3, CCNT2, CCR7, CD226, CDAN1, CDK5R1, CEBPB, CEP43, CHRNA10, CLTC, COG3, COPG2, CPT1A, CTCF, CUL2, CYP2A7, CYP2E1, CYP2R1, DCTN1, DOCK1, EEF1A2, ESYT2, FABP4, FMC1-LUC7L2, GJA1, GPR35, GREM1, GRHL3, GRXCR1, GSK3B, GTF2F1, GTF2F2, HAUS4, HOXA5, HSP90AA1, HSPD1, ID2, IFNA16, IFT54, IL22RA1, IMP3, JPH3, KCNJ8, KDM2A, KHSRP, KIF3A, LHX8, ME2, MNS1, MRPS33, MUC4, MYH9, MYO7B, NCAPG, NCKAP1L, NEU4, NGF, NHLRC1, NME2, NOTCH2, NR3C1, ONECUT1, OR8A1, PCNP, PFKFB3, PGAP2, PGM1, PHLDA3, PLIN1, PMEL, PPP1R3C, RAB11A, RAD18, RAD21, RHOH, RND2, SENP1, SIX4, SPART, SPMAP2, SRSF12, SSH1, STEAP2, SUMO1, TAF13, TBX5, THRB, TMEM70, TMEM86B, TOP2A, TRPS1, TRPV6, VAMP2, VTI1B, WDR7, YIPF2, ZEB2, ZGPAT

Column: NIHMS1554664-supplement-Sup_DataSet_6.xlsx-GO_Astro_MS-Unnamed_55
Genes (104): ACSL1, AKAP13, AKR1C1, AREG, ATG12, ATP2B1, BBS7, BNIP3, BOD1, BTG1, CCL24, CCR8, CDC6, CDH12, CEBPZ, CFL1, CKS2, CNTN2, CTNNAL1, CTSH, CUL5, CYP2A6, DIAPH1, DLG4, DNAAF1, DNM2, DOCK1, EDEM2, EMC8, ENPP7, ESR1, FFAR2, FLRT3, GANC, GJC1, GPR55, GSK3B, GSTP1, GXYLT1, HAVCR2, HAX1, HEATR3, HHEX, HIF1A, HOXA7, HSPA8, IFI30, IFNK, ITGB3, KCNC4, KCNJ2, KCNK2, KDM4D, KRT8, LGMN, LLGL1, MAPK14, MASTL, MSX1, MTMR2, NEDD1, NRGN, NUP98, OR5AC2, PDE7B, PDPR, PDS5B, PIBF1, PIGF, PLIN4, PLOD1, PML, POLR3A, PPP2R1A, PTK6, RAB30, RAD9A, RAE1, RELB, RRS1, SCYL1, SFN, SLC17A6, SLC9C2, SMAD3, SMURF1, SOS1, SRC, STRC, SUN1, SUPT3H, SYNJ1, TCTN1, TERF2, TMEM109, TP53, UBB, UBE2I, UBE2S, ULK2, USP6, VGLL2, WNT9B, XDH

Column: NIHMS1554664-supplement-Sup_DataSet_6.xlsx-GO_Astro_MS-Unnamed_56
Genes (101): ABAT, ACKR3, ADARB1, AMBRA1, ATAD5, ATF2, ATG10, BAX, C9orf72, CATSPER2, CCL11, CCR3, CCR7, CCT8, CD2, CDK5R1, CDKN1A, CEP78, CHMP2B, CHRM3, CNIH3, CRY2, CYCS, DCUN1D3, DLD, DYNLL2, ENKUR, EPB41L2, EPCAM, EXT2, FABP4, FAT1, FGF18, FLRT1, FOLR1, G6PC1, GLI3, GPR55, GSTP1, HADHA, HLTF, HM13, HOXC13, HTRA3, IFI16, IFT56, IGFBP3, IGHMBP2, IL12A, INPP5K, ITGB3BP, KCNJ3, KCNQ4, MAPRE3, MGAM, MMD2, MMP21, MYH7, NLRP4, NOTCH1, NPTN, NUBP2, NUP107, OR8B8, P2RX7, PCDH1, PDE4D, PIBF1, PITX2, PLEKHG5, PLK1, POU3F2, PSMC5, PTH, RAB11A, RASAL1, RELA, RERG, RNF43, SERPINE1, SHH, SLC12A4, SLC24A5, SLC8A1, SNX9, SOX7, SPEF1, SULF1, TIMM10, TMEM11, TMEM231, TP53, TRRAP, TTLL8, UNC13D, USP7, UTP11, VPS11, VPS18, YY1, ZFYVE21

Column: NIHMS1554664-supplement-Sup_DataSet_6.xlsx-GO_Astro_MS-Unnamed_57
Genes (97): ABCB1, ACVR1B, ADAM17, AKR1C1, AKR1C3, ANP32E, ARCN1, ATP1A1, BOK, BRAF, C1GALT1, CACNG2, CASP3, CCR4, CDC7, CEBPB, CHAF1B, CHST11, COG6, COPZ1, CR2, CTNNA3, CTTN, DAGLA, DAO, DPPA3, DRD1, EIF2AK1, EPAS1, FGFRL1, FH, FLII, FLRT3, GCKR, GNA11, GPNMB, HCK, HOXC11, HSD17B13, IL13, IL22, ITGB1, KCNS1, KDM4C, KIF3B, KLHL42, LRRC3C, LRSAM1, MAP1LC3B, MAP3K11, MEI1, MGAT5, MOV10L1, MTMR12, MUTYH, MYBL2, MYO6, NCK1, NCKAP1L, NLRX1, NMT2, NODAL, NPTN, OIP5, OR11L1, PAX3, PDE3A, PEF1, PMAIP1, PRKDC, PTK7, RAB21, RALGPS1, RELA, RGS4, RILPL2, SEC24D, SEH1L, SELENOS, SERPING1, SHH, SLA2, SLC27A5, SLC30A4, SMDT1, SORL1, SPIN1, SPINT1, SPTLC1, TBC1D5, TBL3, TGFB2, TMPO, TRAF6, TRIM37, TTK, WNT5A

Column: NIHMS1554664-supplement-Sup_DataSet_6.xlsx-GO_Astro_MS-Unnamed_58
Genes (96): ABCB11, AKR1C3, AP4B1, ATG16L1, AURKA, BLOC1S1, BTG2, CADM3, CARM1, CASQ2, CCDC40, CCL11, CCL20, CD109, CD46, CENPC, CENPX, CEP43, CHMP4B, COA3, CRYAA, DAB2IP, DLG5, DRC1, DSP, EPOR, EPS15, ERCC2, FAU, FBH1, FEZ1, FGF1, FLRT1, GCKR, GJA1, GREM1, GTF2E2, GTF2H5, HBQ1, HIC1, HNF4A, HTRA1, IGSF22, KLHL22, LAPTM4B, LBP, LLGL1, LOXHD1, MAPRE1, MECOM, MED31, MEF2D, MEOX2, MRPS18A, MUL1, MYO5A, NET1, NOC4L, NRG3, NUS1, OR5B17, P2RX7, PCDH9, PPM1E, PPP1R1C, PPP2CA, PRPF8, PTPRC, RAB35, REL, RELA, RUNX1, SARAF, SEMA4F, SLC11A2, SLC12A5, SMAD3, SPRY2, STX1B, SYMPK, TET3, TLR4, TMED3, TRAF6, TRIM37, TRPV6, USO1, VAPB, VTI1A, WASF2, WFIKKN2, WNT1, WNT3, ZDHHC7, ZFP36, ZW10

Column: NIHMS1554664-supplement-Sup_DataSet_6.xlsx-GO_Astro_MS-Unnamed_59
Genes (96): AEN, AGRP, AHNAK, AKAP8, ALKBH2, AP1G1, AQP6, ASAP1, ATP5F1D, AZI2, B4GALNT3, BMP4, CAD, CBARP, CBX1, CFAP74, CPAP, CSK, CTDNEP1, CTDSP2, CYP27B1, CYP2A13, DBNDD2, DLL4, DNAJA1, DYRK3, EDEM1, EDEM2, EEA1, EPO, ERCC5, ESPN, EXTL1, EZR, FAT3, FOLR2, GJA1, HBEGF, IL1RAP, IL6R, ITGB5, KCNK15, KCTD13, KLHL42, LEMD3, MACROH2A1, MAP2K2, MICAL1, MPPE1, MS4A1, MT3, NCF1, NFATC2, NKX3-1, NOC2L, NOX4, NR1D2, NRIP1, NRP1, NSF, OPALIN, OR5H2, PIN1, PIP4K2A, PKD2, PPP2R5E, PRL, RAD51C, RDX, RGS22, RLN2, RNF207, S100B, SACK1D, SEMA4C, SEMA7A, SERPINE2, SLC22A5, SLC2A4, SLC8B1, SLIT1, SMURF2, SNX16, SPECC1L, STIM1, STX6, SYCE1, SYVN1, TACR1, TAF13, TFAP2A, TLK2, TNFSF4, TOMM7, WNT5A, ZBTB17

Column: NIHMS1554664-supplement-Sup_DataSet_6.xlsx-GO_Astro_MS-Unnamed_60
Genes (96): ACOX3, ADCYAP1, AKR1B10, ANKRD11, ANKRD27, ARHGEF11, ASS1, ATP2A3, AURKA, AURKC, B4GALT5, BRIP1, C1R, CABYR, CAMTA2, CCR5, CCT3, CDKN2A, CEBPA, CETN3, CHEK2, CHRNB2, CIDEA, COG3, CSNK1A1, CTDNEP1, DCHS1, DNAJB2, DNM1L, EMC7, EPS8L2, FN1, GOLGA7B, IFI16, IKBKB, IL10RB, ITGA5, KCNC1, KCNH4, KCNK17, KDELR3, KPNA2, LGALS9, LRRK2, MAPK1, MARCHF9, MGST2, MUS81, MYBPC1, MYO7A, NDFIP2, NR5A2, NRAP, NSFL1C, OR5D16, PAQR6, PAX1, PHF2, PKD1L1, PLCE1, POLR2M, POLRMT, PPP1R15A, PPP4R1, PROP1, PRPF19, RAC2, RPS5, RRP7A, SAR1B, SCN2A, SEC24A, SEPTIN4, SH3BP1, SLC6A5, SMAD2, SMYD2, SNX10, STK11, STYXL1, TCFL5, TOMM20L, TRAPPC8, TRPV3, TTL, UNC5B, VAPA, VASP, VEGFB, VPS39, VPS4B, WAC, WASF1, WDPCP, ZEB2, ZFP36L1

Column: NIHMS1554664-supplement-Sup_DataSet_6.xlsx-GO_Astro_MS-Unnamed_61
Genes (95): ABCB6, AKR1C4, ALG8, ANAPC5, ARPP19, ATF6, ATP12A, BAX, BDNF, CASP4, CCN3, CD79A, CEACAM6, CHCHD10, CIBAR2, CIDEA, CNOT9, DENND5B, DNA2, DSTYK, ENAH, EPB41L5, ERMN, F12, FAT1, FBXO11, FGF8, FOLH1, FOXH1, FXYD1, FYCO1, GAREM1, GDPD4, GOLGA1, GPR65, GSR, GTF2H5, IFNA6, IFNAR2-IL10RB, IHO1, IL1R1, IRX2, JUN, KAT2B, KATNAL1, KCNIP2, KCTD21, KLK4, MAPKAPK2, MMP24, MTA2, MUC1, MYH6, NFAT5, NRGN, NSFL1C, OGFOD1, OR5L2, PDPN, PGLYRP3, PNPLA2, PPME1, PPP2R1A, PRKRIP1, PRODH, PSKH1, PWP2, RCC2, RELN, ROBO1, RPS6KB1, SH3RF2, SHANK2, SIRT1, SIX4, SLC37A2, SLC3A2, SLC9A1, SMARCD2, SPG7, STARD13, SYNGR1, TCF15, TEPSIN, TLR3, TMEM175, TOM1L1, TPX2, TRIAP1, TRIM3, TTC28, VAC14, WIPI2, WNT5A, ZDHHC5

Column: NIHMS1554664-supplement-Sup_DataSet_6.xlsx-GO_Astro_MS-Unnamed_62
Genes (93): AIRE, ARID3B, ARRB2, AS3MT, ATF2, AXL, BCR, BIRC5, CASP3, CCSAP, CD59, CENPA, CEP128, CFL1, CGAS, CLPTM1, CLTB, COLQ, CREB1, CTCF, CTNNB1, DCDC2, DDX5, DDX6, DPM2, DSCAM, DYNLL1, EID2, ENPP7, EPS15L1, GALNT1, GIMAP7, GRIA1, GRPEL2, HEYL, HIF1A, HIRIP3, IFNA8, IL23R, IQGAP1, ITGA4, KCNC1, KDM4E, KIF13A, LRRC4, MAEA, MAP3K5, MCAT, MCM6, MUL1, MYO1C, NCOR2, NEIL1, NEK8, NOX4, OR4E2, PIDD1, PINK1, PINX1, PLK2, POSTN, POU3F3, PPAN-P2RY11, PPP2R2B, PTK2B, PTPRQ, RAB11A, RTRAF, SAG, SCAP, SELENOS, SEPHS1, SH3GLB1, SIRT4, SLC30A1, SMC3, SMO, SOS1, SOX7, ST6GALNAC6, TCHP, TMEM37, TOP6BL, TOPORS, TRIM9, UBE4A, UQCC3, VAV1, VAV3, WASF2, WDR91, WIPI2, ZMIZ1

Column: NIHMS1554664-supplement-Sup_DataSet_6.xlsx-GO_Astro_MS-Unnamed_63
Genes (93): ACVRL1, ADCYAP1, ADGRG1, ANKRD1, ARL6IP1, ATP1B2, BMP8A, CATSPER1, CBL, CCL2, CCNK, CCNT1, CD2, CD207, CNIH1, CPNE3, CTSH, CYCS, DERL1, DOCK2, EGR1, EPHA4, ERCC6, FAM89B, FEZF1, FOXH1, GGA1, GLI1, GNAS, GOLPH3L, HMGA2, IFT52, INPP5E, ITPKB, KAT2A, KCNJ8, KL, LEMD3, LILRB2, MACF1, MED30, MLH1, MMRN2, MYB, MYL4, NETO1, NRCAM, OR5H6, ORC2, P2RX7, PCDHB1, PDE2A, PGLYRP4, PHACTR3, PIF1, PLEKHG7, PNPLA1, PPARG, PPP1R15B, RAB30, RAD51C, RARG, RASAL3, RFFL, RP1, RTN4, SALL1, SAXO1, SEC13, SEC24C, SIX6, SMG5, SNX5, SOSTDC1, SPTLC1, SRRM4, STARD10, STPG4, SYK, SYNJ1, SYNJ2BP, SYVN1, TGFBR2, TMEM106B, TMEM67, TNFRSF11A, TNFRSF25, TP53INP1, TXN2, UGT1A8, UTP14C, VRK1, ZDHHC1

Column: NIHMS1554664-supplement-Sup_DataSet_6.xlsx-GO_Astro_MS-Unnamed_64
Genes (88): ACO2, ACRBP, ADIG, AGAP2, AP3S1, APOBEC3C, ARHGAP27, B3GALNT2, CCR1, CCT2, CD48, CD79A, CDC23, CDH4, CDK2, CDKN2D, CENPS, CENPU, CHRNA7, CNOT12, CRP, CST9, CTTN, DAND5, DIDO1, DNAI4, EHD4, ESR2, FIS1, FKBP1A, FN1, GAB1, GALNT2, GALNTL5, HOXD3, IQSEC1, KCNA5, KLHL12, KPNB1, MAP1A, MFN2, MIF, MITF, NDRG1, NEK2, NKX3-1, NSD2, NUDC, OR5H1, P3H2, PHGDH, PIP4K2C, PLCD1, PLEKHG4, POLG, PPP1R1B, PREB, PRNP, PTK2B, RAB28, RCAN1, S100A9, SCN1A, SIVA1, SLC23A2, SLC26A4, SNX9, SOD1, SORL1, SPPL3, SPRY2, SPTLC1, STAT6, STK4, TCF21, TNFSF12, TOP2B, TOX3, TRAF6, UGT1A7, VANGL2, VEGFB, VPS16, VTI1B, XBP1, XCL1, ZDHHC12, ZNF451

Column: NIHMS1554664-supplement-Sup_DataSet_6.xlsx-GO_Astro_MS-Unnamed_65
Genes (87): ACTN4, ANXA2, APCS, ARTN, ATG16L2, ATP5F1B, BBS5, BCL9L, CALM3, CAMK2D, CCNE2, CD33, CDC25B, CDH5, CDKN1C, CHGA, CNOT8, COPG1, CST6, CTNNB1, CYP2A6, DEAF1, DLD, DNAAF1, DOCK10, DUSP29, DYNC1I2, DYNLL1, DYNLT1, DZIP1L, ESPNL, ETV2, FAM20C, FBXO7, FEN1, FRS3, FZD4, GLI1, GOSR2, GSTZ1, HMBOX1, HOXC4, HOXD9, IFNE, IL22RA2, KCNC3, KCNJ2, KDM5B, KMO, LDLRAP1, MAEA, MARCHF9, MUL1, NEFM, NOX4, NSL1, ONECUT2, OR5K2, ORAI3, PET100, PGAP3, PHB1, PML, PPIB, PRKDC, PTGS1, RECQL5, RHOV, S100A12, SALL4, SHANK2, SKP1, SLC26A3, SLC26A8, SLC66A3, SLC9A1, SLC9C1, SPPL2A, SRGAP3, ST6GAL2, SUV39H2, SWAP70, TMEM131L, TNFRSF6B, VAMP4, WAC, XCL2

Column: NIHMS1554664-supplement-Sup_DataSet_6.xlsx-GO_Astro_MS-Unnamed_66
Genes (85): AKAP13, ALOX5AP, AP2A2, ARHGAP1, ARHGAP35, ARHGEF12, ATG4B, BAIAP2, BATF, CADM1, CCSAP, CD80, CEACAM5, CEBPA, CENPF, CENPH, CHAF1A, CHD4, CNGA4, COPG2, CSF3R, DEFA6, DHRS2, DLD, DLX5, DUSP26, ELK3, EPO, ERCC4, ESYT1, FGD2, FGFBP1, FZD2, GRIN1, GRM5, GTPBP1, HOXB3, HOXD13, HSP90AB1, IFNA2, IL31RA, KIF3B, KLC3, LAMA5, LGR5, MARCHF4, MCOLN1, MMD, MTARC2, MYLK2, NCAPG, OLIG2, OR5K1, PACRG, PHGDH, PIDD1, PISD, POGLUT1, POLR3D, PPP1R35, PTPRT, PTTG1, RASGEF1B, S100A7, SGIP1, SI, SIRT1, SKOR1, SLC12A4, STK11, TATDN1, TBX1, TESC, TGFBR2, TIAM2, TMT1A, TP53, TRIP11, TRIP6, UBE3A, USP53, VPS18, XRCC5, ZC3HC1, ZDHHC3

Column: NIHMS1554664-supplement-Sup_DataSet_6.xlsx-GO_Astro_MS-Unnamed_67
Genes (83): ACKR3, ACOT7, ACVR1, ADAM15, ADAMTSL2, ADD1, AHSP, ANAPC15, ATP1A4, CCM2L, CEBPA, CFAP410, CNR1, CNTD1, COPB2, CRH, CSF1, CSGALNACT1, DYNLT1, EPCAM, EXOC1, FITM1, FLT3, FMO2, FOXC2, FSD1, FSHR, GABARAP, GABRB2, GMFG, GPR65, GREM1, GRIN2A, HAUS4, HOXB1, INPPL1, ITSN2, KCNJ10, KCNS1, KIF22, KIF3A, LAMTOR3, LARGE2, LCK, LILRB2, LMLN, MAPK14, MAPRE1, MBL2, MYH6, OR5H15, P2RX7, PAXIP1, PCDH9, PCK2, PIGX, PITX2, POLE3, PPP1R16A, PPP2R3C, PYDC2, RFX4, RGMA, RGS14, RHBDD3, RNF7, ROCK2, SAA2, SCAMP2, SEC23A, SIRT1, SMARCA5, SPAG17, SPP1, SPRED2, STAG1, STX5, SULF1, TFEC, TRIM56, TYK2, VAMP8, ZDHHC2

Column: NIHMS1554664-supplement-Sup_DataSet_6.xlsx-GO_Astro_MS-Unnamed_68
Genes (82): ABCA1, AP3M1, ASF1A, B4GALNT2, BARX1, C9orf72, CAMK2D, CASS4, CBLB, CFAP157, CLCN3, CLIP3, CYP26A1, DCDC2, DDX1, DENND1A, DENND5A, DNAJC5, DNMT3A, DYRK1A, EAF2, EGR1, FEZ2, FURIN, GATM, GOLGA7, HES5, HMOX1, HOXA5, HSD17B11, IL17F, IL6ST, ILK, INF2, IRAK3, KAT6B, KCNH3, KCNK16, KDM3A, LY9, NLRP7, NT5M, NTRK1, NTRK3, NUDCD2, OR5H14, PAK2, PAQR8, PEF1, PHB1, PLIN3, PPP1R1A, PPP4R2, PRORP, PSMD8, PTK2B, RAB32, RASA4, RELA, RNF212, ROBO2, RPS3, RTN1, SACK1D, SAXO1, SCD, SCFD1, SCN10A, SH3BP5, SLC12A5, SLC26A4, SLC9A4, SMAD7, SMURF1, SRC, SWAP70, TBX2, TBX20, TENT4A, TGFB2, THBS1, TIAM2

Column: NIHMS1554664-supplement-Sup_DataSet_6.xlsx-GO_Astro_MS-Unnamed_69
Genes (81): AFTPH, ARG1, ARHGEF33, ASAP2, ASAP3, BCL6, CAV2, CDC25C, CDC6, CEMIP2, CEP290, CFHR4, CHD1, CHST4, CNTNAP2, CPNE5, DDX43, DOLPP1, DSP, EPX, EZH2, FANCL, FBXL19, FGF5, GATAD1, GDF11, HAND1, HELLS, HSD3B7, HSPA6, HYDIN, IFNA14, IK, IQGAP1, KCNK15, KCNMB4, KNCN, KRT1, LMTK2, LRRC4B, LTBP3, MAP3K5, MCMDC2, MFHAS1, MIB1, MTG2, MYH14, NCKAP1L, NDUFB9, NF2, NOTCH1, NUBP2, OR5M10, PARP4, PCDHB13, PIGO, PRKD1, PRRT2, RAB33B, RAPGEF2, RARG, RNF26, SACM1L, SCN10A, SEC23B, SHH, SKOR2, SLC24A3, SLC26A3, SLC27A2, SLC36A4, SLIT2, SOS1, TAOK2, TFAP4, TGFA, TIPRL, TNRC6B, WAC, WDR91, ZNF639

Column: NIHMS1554664-supplement-Sup_DataSet_6.xlsx-GO_Astro_MS-Unnamed_70
Genes (80): ABCC6, ABL1, ARHGEF28, ATG4B, ATP6V0A4, BBS5, BMP4, C14orf39, CALHM1, CCR2, CDC23, CDC34, CFHR5, CLIP2, CLTC, CNOT11, COPA, DPCD, DRC1, ENG, ENSA, FGD5, FGF1, FOSL1, FOXO3, FOXP1, G6PC3, HCK, HEY2, HGS, IDH3B, IFNA17, IQGAP1, KANSL1, KAT5, KATNAL1, KCNQ5, LCP1, MEOX2, MIS18A, MVD, MYOG, NOTCH1, NR3C1, OR5M1, PARD6A, PCDH18, PGC, PPARA, PPP1R1B, PPP1R36, PREX1, RAD9A, RBPJ, RHO, RNF19B, RPL6, SAR1B, SEMA6A, SETD2, SFRP2, SGSM2, SGSM3, SIRT1, SLC11A2, SLC9A5, SLC9A9, SMARCA2, STK11, SYNPO2, TATDN2, TECR, TGM2, THY1, TMC2, TMEM175, TNFRSF6B, TOMM20, UBA52, VASN

Column: NIHMS1554664-supplement-Sup_DataSet_6.xlsx-GO_Astro_MS-Unnamed_71
Genes (78): AHR, AKAP9, ARHGAP1, ARHGEF38, ARL2BP, AZIN2, BCAS3, BTG2, C5AR2, CALM2, CALR, CAV1, CDKN2A, CFAP251, CHAF1B, CLTA, CNTN5, CX3CR1, CXCL12, DEAF1, DNM1, DRD2, ELP3, ESRP2, ESRRA, EZR, FBXO6, GAL3ST2, GPAM, GPNMB, GPR18, GRIN2B, HDAC2, HOXA7, HSP90AA1, INTU, ITGB3, JAK2, KCNK1, KCNK6, KDM3A, KLHL22, KLK7, MACROH2A1, MEIOC, MESP1, MGAT5B, MRPS31, MTAP, NUP43, OR5M11, PCDH8, PIGK, PIK3CA, POLR2D, PPP1R14D, PTPN1, PTPRT, RASA3, RBX1, RECQL4, RPLP0, SH3GLB1, SIRT1, SLC18A3, SLC32A1, SLC8A1, SOX9, TF, TIAM1, TMED3, UBA7, UBXN2A, UCHL1, VPS29, WNT5A, ZDHHC16, ZNF541

Column: NIHMS1554664-supplement-Sup_DataSet_6.xlsx-GO_Astro_MS-Unnamed_72
Genes (75): ABI1, ABL1, ACOT7, ADCYAP1, AKAP1, ARHGEF25, ARL2BP, ATF2, ATF4, ATP8B1, AUTS2, B2M, BMP4, BOD1, BTBD8, CCNB1, CCSER2, CDC7, CENPL, CRISPLD2, CUBN, CXCR4, DCHS2, DERL3, DNAH3, DNAJB8, EDNRB, EZR, FIG4, FLRT3, FOXF1, FOXO3, FRS2, FXYD2, GGT5, GLI3, HES1, HIP1, IL12A, M1AP, MAPK15, MEIOB, NEUROG3, NPLOC4, NR1D2, OR13A1, PCDH15, PDE2A, PIGG, POC1A, PRKCA, PSMC6, PTPRJ, PTPRN2, PXN, RAB11A, RAB13, RAB1B, RDX, RIC8A, RNASE6, RUFY1, SMAD3, SMC4, SNCA, SNX8, SRC, STX1B, TET2, TGFB2, TMBIM4, TMCO1, TRPV1, UBE3D, ZNF385A

Column: NIHMS1554664-supplement-Sup_DataSet_6.xlsx-GO_Astro_MS-Unnamed_73
Genes (73): ABR, AGBL2, AP1G1, ATG13, BMPR1A, CCR7, CD244, CFAP221, CISD1, CSPP1, DNAAF19, DNASE1L3, ECT2, EGR2, ELFN2, EPB41L4B, FBXO30, FGF18, FLRT1, FOXRED2, FUT6, FUT9, GAD1, GPATCH2, GPR183, GRB2, HCN2, HCN4, HYAL1, IGF2R, IGFBP3, IL12B, IL6, KCNC1, KIDINS220, KIF3C, KIF5A, LEF1, LHX2, MED16, MISP, MLYCD, MYH1, NPM1, PAK1, PCDHB11, PDCD6, PHF13, PLCB1, PRDM14, PRODH, PTK2B, RAB1A, RAD51B, RPL26, SALL1, SH3GLB1, SLC39A10, SLC9A1, SOSTDC1, SPTLC2, STX4, TAL1, TBK1, TEX14, TEX261, TIMM8B, TMEM106B, TPCN1, UPB1, VAV1, VPS54, ZDHHC14
